Source: Rummagene, which extracts columns of genes from supplementary tables. Genes are given as human symbols even where the study used another organism, and not in the table's order.

Genes (43): ADCYAP1R1 AGT APLNR AQP4 BBOX1 CDH1 CNTNAP4 COL1A2 CXCL2 DCLK1 ERBB2 ERMN FABP7 FGFR2 GEM GFAP HSPB8 LGI1 LSAMP MLC1 MOBP PCP4 PDGFD PHYHIPL PNP PYGM RND1 SCG3 SCRG1 SLAIN1 SLC14A1 SLC1A2 SLCO1C1 SLFN12 SLIT2 SPOCK1 STMN2 STMN4 SYNPO2 THBS4 TNR TRPM3 VSNL1
Column: 40478_2025_2176_MOESM1_ESM.pdf-2-Unnamed_0

Genes (47): ACBD7 ACTN2 ADAMTS1 ADAMTS4 APBA2 APLP1 CA2 CADPS CCL19 CDH20 CNDP1 CTNND2 DGKB DNER DPYSL5 DTNA ELAVL3 ENTREP1 ETNPPL FBXO2 GNAO1 GPRC5B GRIA4 HHATL HOMER1 IL33R IRAG1 LRRC32 MAPK4 MCTP1 NRIP3 PCSK1 PLCXD3 PPFIA2 PVALB RANBP3L RCAN2 RERG RGS16 RGS4 S1PR1 SERPINI1 SLC7A11 SNAP25 SPOCK2 SPOCK3 STON2
Column: 40478_2025_2176_MOESM1_ESM.pdf-3-FAM13C

Genes (48): AIFM3 ALDH1L1 ARHGEF4 ATP6V1G2 BRINP1 CACNG7 CHGB DCLK2 DGKG DLG2 DNM1 DUSP5 ERRFI1 FLT1 GABRB1 HIVEP2 KCNA5 MAP7 MAPK10 MMRN1 MXD1 MYCT1 MYOM1 MYRIP NRG3 PDE4B PDE8B PHGDH PPP1R16B PPP2R2C PSD2 PTPRK RAB3C RAMP3 RNF152 RNF182 RORA RUNX1T1 SLC16A7 SLC25A18 SLC38A3 ST6GALNAC3 STXBP5L TAGLN TAGLN3 TIMP4 TMEFF2 TMEM144
Column: 40478_2025_2176_MOESM1_ESM.pdf-4-ITGB3

Genes (37): ADAMTS9 APC ARFGEF3 ASTN1 BRINP3 CAMK2N1 CCDC85A CHST1 CNTFR CPNE6 CX3CL1 EFHD1 FSD1L GGT5 GPC5 HPCAL4 HSD17B14 HTR2A ICAM2 KALRN KLHL32 MRTFB NCAN PCDH19 PHACTR3 PPP1R1B PRKCB PTP4A3 RAB6B SH3GL2 SLC39A12 SLC7A1 SNAP91 SYT1 TESC THRB TIE1
Column: 40478_2025_2176_MOESM1_ESM.pdf-5-TSPAN2

Paper: PMC12729190
